Paper: PMC7388536
Source: Rummagene, which extracts columns of genes from supplementary tables. Genes are given as human symbols even where the study used another organism, and not in the table's order.

Column: or-44-03-0987.nxml--From
Caption: the module. The hub genes were annotated and are listed in Fig. 2C and **Table IV**  Annotation of DEGsRFC4TOP2ACDC6UBE2CTPX2MCM6TRIP13CENPNRAD51AP1DTLFOXM1NUF2TTKCENPFECT2KNTC1SPAG5HELLSKIF14KIF4ACDCA2CKS1BATAD2MCM5
Genes (24): ATAD2 CDC6 CDCA2 CENPF CENPN CKS1B DTL ECT2 FOXM1 HELLS KIF14 KIF4A KNTC1 MCM5 MCM6 NUF2 RAD51AP1 RFC4 SPAG5 TOP2A TPX2 TRIP13 TTK UBE2C
